Gene lists read by software from the paper's tables and supplementary files (Rummagene). Names were converted to human gene symbols, whatever the organism studied; row order is not kept.

Genes (24): GFAP SND1 SRRM3 CSPG5 CCT3 HMCN1 NFAM1 ZNF708 EPN2 ADGRG1 PTPRZ1 MDFIC CLIP2 TSPAN33 FYN UBE2H GALNT2 ARHGEF4 MET KMT2E HUWE1 DOCK4 PIN1 SMARCA4
Column: jcav10p1663.nxml--Partner_2
Caption: two or more original genes, generating from chromosomal rearrangement or abnormal transcription. About 25 PTPRZ**1**  PTPRZ1-fusion genesARHGEF4CLIP2CSPG5GALNT2HUWE1KMT2EPTPRZ1ADGRG1CCT3DOCK4EPN2FYNGFAPHMCN1MDFICMETNFAM1PIN1SMARCA4SND1SRRM3TSPAN33UBE2HZNF708

Paper: PMC6548002
